Paper: PMC11370383
Gene lists read by software from the paper's tables and supplementary files (Rummagene). Names were converted to human gene symbols, whatever the organism studied; row order is not kept.

Column: media-4.xlsx-Tcells-Ensembl_ID; media-4.xlsx-Tcells_CRISPR-Ensembl_ID
Genes (1697): AAK1, ABHD14B, ABHD17A, ABI3, ABRACL, ACAP1, ACP1, ACP5, ACTB, ACTG1, ACTN4, ACTR2, ACTR3, ADAR, ADGRE5, ADRM1, AGO2, AHNAK, AHSA1, AIMP1, AIP, AKAP13, AKAP9, AKIRIN2, AKNA, AKR1B1, ALOX5AP, AMD1, ANAPC11, ANAPC16, ANAPC5, ANKRD11, ANKRD12, ANKRD28, ANKRD44, ANP32A, ANP32B, ANP32E, ANXA1, ANXA11, ANXA2, ANXA5, ANXA6, ANXA7, AP2B1, AP2M1, AP2S1, AP3S1, APBB1IP, APH1A, APOBEC3C, APOBEC3G, APOL6, APRT, ARF1, ARF4, ARF5, ARF6, ARGLU1, ARHGAP15, ARHGAP30, ARHGAP45, ARHGAP9, ARHGDIA, ARHGDIB, ARHGEF1, ARID1B, ARID4B, ARID5A, ARID5B, ARL3, ARL4C, ARL6IP1, ARL6IP4, ARL6IP5, ARLN, ARPC1B, ARPC2, ARPC3, ARPC4, ARPC5, ARPC5L, ARPP19, ARRB2, ARRDC3, ATF4, ATF6B, ATG12, ATM, ATP1A1, ATP1B3, ATP5F1A, ATP5F1B, ATP5F1C, ATP5F1D, ATP5F1E, ATP5IF1, ATP5MC1, ATP5MC2, ATP5MC3, ATP5ME, ATP5MF, ATP5MG, ATP5MJ, ATP5MK, ATP5PB, ATP5PD, ATP5PF, ATP5PO, ATP6AP2, ATP6V0B, ATP6V0E1, ATP6V1E1, ATP6V1F, ATP6V1G1, ATRAID, ATRX, ATXN1, AUP1, AURKAIP1, B2M, BANF1, BATF, BAX, BAZ1A, BBLN, BBX, BCAP31, BCAS2, BCAS4, BCL11B, BCLAF1, BIN1, BIN2, BIRC3, BLOC1S1, BLOC1S2, BPTF, BRD2, BRD4, BRK1, BSG, BST2, BTF3, BTG1, BTG2, BTG3, BTN3A2, BUB3, BUD31, BZW1, C11orf58, C12orf57, C12orf75, C19orf53, C1QBP, C6orf62, C9orf78, CACYBP, CALCOCO2, CALM1, CALM2, CALM3, CALR, CAMLG, CANX, CAP1, CAPG, CAPN2, CAPNS1, CAPZA1, CAPZA2, CAPZB, CARD16, CARHSP1, CASP1, CASP4, CASP8, CAST, CBLB, CBX3, CCDC107, CCDC12, CCDC167, CCDC69, CCDC85B, CCL3, CCL4, CCL5, CCND2, CCND3, CCNDBP1, CCNH, CCNI, CCNL1, CCSER2, CCT2, CCT3, CCT4, CCT5, CCT6A, CCT7, CCT8, CD164, CD2, CD247, CD27, CD2BP2, CD37, CD3D, CD3E, CD3G, CD44, CD47, CD48, CD52, CD53, CD6, CD63, CD69, CD7, CD74, CD81, CD82, CD84, CD8A, CD8B, CD96, CD99, CDC26, CDC37, CDC42, CDC42SE1, CDC42SE2, CDK2AP2, CDKN1B, CDV3, CEBPB, CEBPD, CELF1, CELF2, CEMIP2, CENPX, CFL1, CFLAR, CHCHD1, CHCHD10, CHCHD2, CHCHD5, CHLSN, CHMP2A, CHMP4A, CHMP5, CHST12, CHURC1, CIAO2B, CIB1, CIRBP, CISD2, CITED2, CKLF, CKS2, CLDND1, CLEC2B, CLEC2D, CLIC1, CLIC3, CLK1, CLNS1A, CLPP, CLTA, CLTB, CMC1, CMC2, CMPK1, CMTM3, CMTM6, CNBP, CNN2, CNOT6L, CNPY2, CNPY3, COA1, COMMD3, COMMD6, COMMD7, COMMD8, COPE, COPS6, COPS9, COPZ1, CORO1A, CORO1B, COTL1, COX14, COX17, COX20, COX4I1, COX5A, COX5B, COX6A1, COX6B1, COX6C, COX7A2, COX7A2L, COX7B, COX7C, COX8A, COXFA4, CPNE1, CREM, CRIP1, CRTAM, CRYBG1, CSDE1, CSK, CSNK1A1, CSNK2B, CST7, CSTB, CTLA4, CTNNB1, CTSA, CTSC, CTSD, CTSS, CTSW, CUTA, CWC15, CXCL13, CXCR3, CXCR4, CXCR6, CYB5B, CYBA, CYBC1, CYC1, CYCS, CYFIP2, CYLD, CYRIB, CYTIP, DAD1, DAPK2, DAZAP2, DBI, DBNL, DCK, DCTN2, DCTN3, DCXR, DDIT4, DDOST, DDT, DDX17, DDX18, DDX24, DDX39A, DDX3X, DDX46, DDX5, DDX6, DECR1, DEF6, DEK, DENND2D, DERL1, DGKZ, DGUOK, DHRS7, DHX36, DIAPH1, DNAJA1, DNAJB1, DNAJB6, DNAJC1, DNAJC15, DNAJC7, DNAJC8, DNPH1, DOCK8, DOK2, DPP7, DPY30, DR1, DRAP1, DSTN, DUSP1, DUSP2, DUSP4, DUT, DYNC1H1, DYNC1I2, DYNLL1, DYNLRB1, DYNLT1, EAPP, EBP, ECH1, ECHS1, EDF1, EEF1A1, EEF1B2, EEF1D, EEF2, EFHD2, EID1, EIF1, EIF1AX, EIF1AY, EIF1B, EIF2AK2, EIF2S2, EIF2S3, EIF3A, EIF3D, EIF3E, EIF3F, EIF3G, EIF3H, EIF3I, EIF3J, EIF3K, EIF3L, EIF3M, EIF4A1, EIF4A2, EIF4B, EIF4E, EIF4G2, EIF4H, EIF5, EIF5A, EIF5B, EIF6, ELAVL1, ELF1, ELOB, ELOC, ELOF1, ELOVL5, EMB, EMC10, EMC4, EMC7, EML4, EMP3, ENO1, ENSA, ENTPD1, ENY2, EPC1, EPSTI1, ERGIC3, ERH, ERP29, ERP44, ESD, ETFB, ETS1, EVI2A, EVI2B, EVL, EWSR1, EZR, FAAP20, FABP5, FAM107B, FAM133B, FAM174C, FAM177A1, FAM3C, FAM50A, FAM89B, FASLG, FAU, FBL, FBXW5, FDFT1, FDPS, FDX1, FERMT3, FGFR1OP2, FIBP, FIS1, FKBP11, FKBP1A, FKBP2, FKBP3, FKBP5, FKBP8, FLNA, FMNL1, FNBP1, FOS, FOSB, FOXP1, FRG1, FTH1, FTL, FUBP1, FUS, FXYD5, FYB1, FYN, G3BP1, G3BP2, GABARAPL1, GABARAPL2, GADD45GIP1, GALM, GALNT1, GAPDH, GBP1, GBP2, GBP5, GCC2, GDI2, GET3, GFUS, GGA1, GGNBP2, GHITM, GIMAP2, GIMAP4, GIMAP7, GLIPR1, GLIPR2, GLRX, GLUL, GMFG, GNAI2, GNAI3, GNAS, GNB1, GNB2, GNG2, GNG5, GNLY, GOLGA7, GPBP1, GPR171, GPR174, GPR183, GPR65, GPSM3, GPX4, GRAP2, GRB2, GRK2, GSDMD, GSPT1, GSTK1, GSTO1, GSTP1, GTF2A2, GTF2H5, GTF3A, GTF3C6, GUK1, GYG1, GYPC, GZMA, GZMB, GZMH, GZMK, GZMM, H1-10, H2AZ1, H2AZ2, H3-3A, H3-3B, H4C3, HADHA, HAVCR2, HAX1, HCLS1, HCST, HERPUD1, HIGD2A, HIKESHI, HINT1, HINT2, HLA-A, HLA-B, HLA-C, HLA-DMA, HLA-DPA1, HLA-DPB1, HLA-DQA1, HLA-DQB1, HLA-DRA, HLA-DRB1, HLA-DRB5, HLA-E, HLA-F, HM13, HMGA1, HMGB1, HMGB2, HMGN1, HMGN2, HMGN3, HMOX2, HNRNPA0, HNRNPA1, HNRNPA2B1, HNRNPA3, HNRNPAB, HNRNPC, HNRNPD, HNRNPDL, HNRNPF, HNRNPH1, HNRNPH3, HNRNPK, HNRNPL, HNRNPM, HNRNPR, HNRNPU, HNRNPUL1, HOPX, HP1BP3, HPRT1, HSBP1, HSD17B10, HSP90AA1, HSP90AB1, HSP90B1, HSPA1A, HSPA1B, HSPA5, HSPA8, HSPA9, HSPB1, HSPD1, HSPE1, HSPH1, IAH1, ICAM3, ICOS, ID2, IDH2, IDH3G, IDI1, IDS, IER2, IER3IP1, IER5, IFI16, IFI27L2, IFI35, IFI6, IFITM1, IFITM2, IFNG, IFT25, IGBP1, IK, IKZF1, IKZF3, IL10RA, IL16, IL2RB, IL2RG, IL32, IL7R, ILF2, ILF3, IMP3, INTS6, IQGAP1, IRF1, IRF2, IRF3, IRF7, ISCU, ISG15, ISG20, ITGA1, ITGAE, ITGAL, ITGB1, ITGB1BP1, ITGB2, ITGB7, ITM2A, ITM2B, ITM2C, IVNS1ABP, JAK1, JAML, JCHAIN, JPT1, JTB, JUN, JUNB, JUND, KANSL1, KDELR2, KGD4, KHDRBS1, KIF5B, KLF13, KLF6, KLRB1, KLRC2, KLRD1, KMT2A, KMT2E, KPNB1, KRAS, KRR1, KRT10, KRTCAP2, KTN1, LAG3, LAMP1, LAMTOR1, LAMTOR2, LAMTOR4, LAMTOR5, LAP3, LAPTM4A, LAPTM5, LARP7, LASP1, LAT, LBH, LBR, LCK, LCP1, LCP2, LDHA, LDHB, LDLRAD4, LEPROTL1, LGALS1, LGALS3, LIMD2, LIMS1, LITAF, LMAN2, LPIN1, LPIN2, LPXN, LRP10, LRPAP1, LRRFIP1, LSM1, LSM10, LSM14A, LSM2, LSM3, LSM4, LSM5, LSM6, LSM7, LSM8, LSP1, LTAP1, LTB, LUC7L3, LY6E, LYAR, LYST, M6PR, MACF1, MACROH2A1, MAD2L2, MAF1, MAGOH, MANF, MAP1LC3B, MAP2K2, MAP4K1, MAPK1, MAPK1IP1L, MAPRE1, MARK3, MAT2A, MAT2B, MAZ, MBNL1, MBP, MCL1, MCRIP1, MCTS1, MDH1, MDH2, MDM4, MEA1, MEAF6, MED10, MED28, MED4, METAP2, METTL23, METTL26, METTL9, MGAT1, MGAT4A, MGST3, MICOS10, MICOS13, MIEN1, MIF, MLF2, MMADHC, MOB1A, MORF4L1, MPC2, MPG, MPHOSPH8, MPLKIP, MRFAP1, MRPL18, MRPL20, MRPL23, MRPL33, MRPL34, MRPL41, MRPL47, MRPL51, MRPL52, MRPL54, MRPL55, MRPL57, MRPS12, MRPS18C, MRPS21, MRPS34, MRPS6, MSN, MT1E, MT1F, MT1X, MT2A, MTCH1, MTDH, MTHFD2, MTLN, MTPN, MX1, MXD4, MYADM, MYCBP2, MYDGF, MYH9, MYL12A, MYL12B, MYL6, MYO1F, MYO1G, MZT2A, MZT2B, N4BP2L2, NAA10, NAA38, NACA, NAMPT, NAP1L1, NAP1L4, NASP, NBDY, NCOR1, NDFIP1, NDFIP2, NDUFA1, NDUFA11, NDUFA12, NDUFA13, NDUFA2, NDUFA3, NDUFA5, NDUFA6, NDUFAB1, NDUFAF3, NDUFAF8, NDUFB1, NDUFB10, NDUFB11, NDUFB2, NDUFB3, NDUFB4, NDUFB5, NDUFB6, NDUFB7, NDUFB8, NDUFB9, NDUFC1, NDUFC2, NDUFS3, NDUFS5, NDUFS6, NDUFS7, NDUFS8, NDUFV2, NEDD8, NEMF, NENF, NFKBIA, NHERF1, NHP2, NIBAN1, NICOL1, NKG7, NKTR, NOL7, NONO, NOP10, NOP53, NOP56, NOP58, NOSIP, NPM1, NR3C1, NR4A2, NRBP1, NSA2, NSD3, NUCB1, NUCB2, NUCKS1, NUCLEOLIN, NUDC, NUDT1, NUDT21, NUDT5, OAZ1, OCIAD1, OCIAD2, ODC1, ODF2L, OFD1, OGA, OGT, OPTN, ORMDL1, ORMDL2, OST4, OSTC, OSTF1, OTUB1, OXNAD1, P4HB, PA2G4, PABPC1, PABPN1, PAFAH1B1, PAG1, PAIP2, PAK2, PAPOLA, PARK7, PARP1, PARP8, PARVG, PAXX, PBXIP1, PCBP1, PCBP2, PCM1, PCMT1, PCNA, PCNP, PCSK7, PDAP1, PDCD1, PDCD10, PDCD4, PDCD5, PDCD6, PDE4D, PDIA3, PDIA6, PDLIM2, PEBP1, PET100, PFDN2, PFDN5, PFN1, PGAM1, PGK1, PGLS, PHB1, PHB2, PHF20, PHGR1, PHIP, PHLDA1, PHPT1, PHYKPL, PIK3IP1, PIK3R1, PIM1, PIM3, PIN1, PIN4, PIP4K2A, PKM, PLAAT3, PLAAT4, PLEKHF1, PLEKHJ1, PLP2, PLSCR1, PMAIP1, PMF1, PNISR, PNKD, PNN, PNRC1, PNRC2, POLE4, POLR1D, POLR1H, POLR2E, POLR2F, POLR2G, POLR2I, POLR2J, POLR2K, POLR2L, POLR3GL, POMP, PPA1, PPCS, PPDPF, PPHLN1, PPIA, PPIB, PPIG, PPM1G, PPM1K, PPP1CA, PPP1CB, PPP1CC, PPP1R12A, PPP1R14B, PPP1R15A, PPP1R18, PPP1R2, PPP1R7, PPP2CA, PPP2R1A, PPP2R5C, PPP4C, PRDM1, PRDX1, PRDX2, PRDX3, PRDX5, PRDX6, PRELID1, PREX1, PRF1, PRKAR1A, PRKCH, PRMT2, PRMT9, PRP4K, PRPF38A, PRPF38B, PRPF40A, PRR13, PRRC2C, PSAP, PSENEN, PSIP1, PSMA1, PSMA2, PSMA3, PSMA4, PSMA5, PSMA7, PSMB1, PSMB10, PSMB2, PSMB3, PSMB4, PSMB6, PSMB7, PSMB8, PSMB9, PSMC1, PSMC3, PSMC4, PSMC5, PSMC6, PSMD13, PSMD14, PSMD4, PSMD7, PSMD8, PSME1, PSME2, PSMG2, PSTPIP1, PTBP1, PTGER4, PTGES3, PTMA, PTMS, PTP4A2, PTPN22, PTPN4, PTPN6, PTPN7, PTPRA, PTPRC, PTTG1, PUF60, PYCARD, PYHIN1, PYURF, RAB11A, RAB11B, RAB14, RAB27A, RAB2A, RAB5C, RAB5IF, RAB7A, RAB8A, RABAC1, RAC1, RAC2, RACK1, RAD21, RAD23A, RALY, RAN, RANBP1, RAP1A, RAP1B, RASAL3, RASGRP1, RASSF5, RBBP4, RBBP6, RBBP7, RBCK1, RBIS, RBL2, RBM17, RBM23, RBM25, RBM3, RBM39, RBM8A, RBMS1, RBMX, RBPJ, RBX1, RCN2, RCSD1, REEP5, REL, RER1, RESF1, REX1BD, RGCC, RGL4, RGS1, RGS10, RGS2, RHEB, RHOA, RHOB, RHOC, RHOF, RHOG, RHOH, RICTOR, RNASEH2B, RNASEH2C, RNASET2, RNF149, RNF166, RNF167, RNF181, RNF187, RNF19A, RNF213, RNF7, RNH1, RNPS1, ROCK1, ROMO1, RORA, RPA2, RPA3, RPL10, RPL10A, RPL11, RPL12, RPL13, RPL13A, RPL14, RPL15, RPL17, RPL18, RPL18A, RPL19, RPL21, RPL22, RPL22L1, RPL23, RPL23A, RPL24, RPL26, RPL27, RPL27A, RPL28, RPL29, RPL3, RPL30, RPL31, RPL32, RPL34, RPL35, RPL35A, RPL36, RPL36A, RPL36AL, RPL37, RPL37A, RPL38, RPL39, RPL4, RPL41, RPL5, RPL6, RPL7, RPL7A, RPL8, RPL9, RPLP0, RPLP1, RPLP2, RPN2, RPS10, RPS11, RPS12, RPS13, RPS14, RPS15, RPS15A, RPS16, RPS17, RPS18, RPS19, RPS19BP1, RPS2, RPS20, RPS21, RPS23, RPS24, RPS25, RPS26, RPS27, RPS27A, RPS27L, RPS28, RPS29, RPS3, RPS3A, RPS4X, RPS4Y1, RPS5, RPS6, RPS6KA3, RPS7, RPS8, RPS9, RPSA, RSBN1L, RSF1, RSL1D1, RSL24D1, RSRC2, RSRP1, RTF1, RTF2, RTN4, RTRAF, RUNX3, RWDD1, S100A10, S100A11, S100A4, S100A6, S1PR4, SAMD9, SAMD9L, SAMSN1, SAP18, SARAF, SASH3, SAT1, SCAF11, SCAMP2, SCAND1, SCML4, SCP2, SDCBP, SDF2L1, SDHC, SDHD, SEC11A, SEC11C, SEC61B, SEC61G, SEC62, SELENOF, SELENOH, SELENOK, SELENOS, SELENOT, SELENOW, SELPLG, SEM1, SEMA4D, SEPTIN1, SEPTIN2, SEPTIN6, SEPTIN7, SEPTIN9, SERBP1, SERF2, SERP1, SERPINB1, SERPINB9, SERTAD1, SET, SF1, SF3B1, SF3B2, SF3B5, SF3B6, SFPQ, SFT2D1, SH2D1A, SH2D2A, SH3BGRL, SH3BGRL3, SH3BP1, SH3GLB1, SH3KBP1, SHFL, SHISA5, SHKBP1, SIAH2, SIGIRR, SIRPG, SIRT7, SIT1, SIVA1, SKA2, SKAP1, SKP1, SLA, SLA2, SLBP, SLC25A3, SLC25A5, SLC25A6, SLC2A3, SLC38A1, SLC3A2, SLC75A1, SLFN5, SLIRP, SLTM, SMAP2, SMARCA2, SMC3, SMC4, SMCHD1, SMDT1, SMIM26, SMIM7, SNF8, SNRNP40, SNRNP70, SNRPB, SNRPB2, SNRPC, SNRPD1, SNRPD2, SNRPD3, SNRPE, SNRPF, SNRPG, SNRPN, SNU13, SNW1, SNX17, SNX3, SNX5, SNX6, SOCS1, SOD1, SON, SP100, SP110, SP140, SPAG7, SPCS1, SPCS2, SPCS3, SPN, SPOCK2, SPRY1, SQSTM1, SRGAP3, SRGN, SRI, SRP14, SRP19, SRP9, SRRM1, SRRM2, SRSF1, SRSF10, SRSF11, SRSF2, SRSF3, SRSF4, SRSF5, SRSF7, SRSF8, SRSF9, SS18L2, SSB, SSBP1, SSBP4, SSNA1, SSR1, SSR2, SSR3, SSR4, SSU72, ST13, STAT1, STAT3, STING1, STIP1, STK17A, STK17B, STK4, STMN1, STMP1, STOM, STOML2, STRAP, STUB1, SUB1, SUMO1, SUMO2, SUMO3, SUN2, SUPT3H, SUPT4H1, SURF4, SUSD3, SVIP, SYF2, SYNE2, SYNGR2, SYNRG, SYTL3, TADA3, TAF1D, TAF7, TAGAP, TAGLN2, TALDO1, TANK, TAOK3, TAP1, TAPBP, TAX1BP1, TBC1D10C, TBCA, TBCB, TBCD, TBL1XR1, TCEA1, TCF25, TCP1, TECR, TERF2IP, TEX264, TFF3, TGFB1, TGOLN2, THEMIS, THOC7, THRAP3, THYN1, TIAL1, TIGIT, TIMM13, TIMM8B, TKT, TLE5, TLN1, TMA7, TMBIM4, TMBIM6, TMC6, TMCO1, TMED10, TMED2, TMED9, TMEM123, TMEM147, TMEM14A, TMEM14B, TMEM14C, TMEM160, TMEM165, TMEM167A, TMEM179B, TMEM219, TMEM230, TMEM243, TMEM248, TMEM256, TMEM258, TMEM50A, TMEM59, TMEM9B, TMIGD2, TMPO, TMSB10, TMSB4X, TMX1, TMX4, TNFAIP3, TNFAIP8, TNFRSF14, TNFRSF18, TNFRSF1B, TNFRSF9, TNFSF10, TNIP3, TNRC6B, TOMM20, TOMM22, TOMM7, TOP1, TOX, TOX4, TPI1, TPM3, TPM4, TPR, TPT1, TRA2A, TRA2B, TRABD, TRAF3IP3, TRAM1, TRAPPC1, TRAPPC2L, TRAPPC4, TRAT1, TRIM22, TRIM56, TRIR, TRMT112, TSC22D3, TSC22D4, TSEN54, TSLIG1, TSPAN14, TSPO, TSTD1, TTC14, TTC3, TTC39C, TUBA1A, TUBA1B, TUBA4A, TUBB, TUBB4B, TUFM, TWF2, TXN, TXN2, TXNDC17, TXNIP, TXNL1, TXNL4A, TYMP, U2SURP, UBA52, UBALD2, UBB, UBC, UBE2A, UBE2B, UBE2D2, UBE2D3, UBE2I, UBE2L3, UBE2L6, UBE2N, UBE2S, UBE2V2, UBL5, UBXN1, UBXN4, UCP2, UFC1, UFD1, UFM1, UGP2, UPF2, UQCC2, UQCR10, UQCR11, UQCRB, UQCRC2, UQCRFS1, UQCRH, UQCRQ, USP15, USP16, UXT, VAMP2, VAMP5, VAMP8, VAPA, VASP, VBP1, VCAM1, VCP, VDAC1, VDAC2, VDAC3, VIM, VKORC1, VMP1, VOPP1, VPS13C, VPS26A, VPS28, VPS29, WAC, WAS, WASF2, WDR1, WDR33, WDR83OS, WIPF1, WNK1, WSB1, WTAP, XBP1, XRCC5, XRCC6, XRN2, YBX1, YIPF4, YPEL3, YPEL5, YWHAB, YWHAE, YWHAH, YWHAQ, YWHAZ, YY1, ZAP70, ZBTB20, ZC3H15, ZC3HAV1, ZCRB1, ZEB2, ZFAND6, ZFP36, ZFP36L1, ZFP36L2, ZMAT2, ZNF207, ZNF292, ZNF428, ZNF683, ZNF706, ZNF791, ZNHIT1, ZNRF1, ZRANB2, ZYX

Column: media-4.xlsx-Tcells-Gene_Name; media-4.xlsx-Tcells_CRISPR-Gene_name
Genes (1710): AAK1, ABHD14B, ABHD17A, ABI3, ABRACL, ACAP1, ACP1, ACP5, ACTB, ACTG1, ACTN4, ACTR2, ACTR3, ADAR, ADGRE5, ADRM1, AGO2, AHNAK, AHSA1, AIMP1, AIP, AKAP13, AKAP9, AKIRIN2, AKNA, AKR1B1, ALOX5AP, AMD1, ANAPC11, ANAPC16, ANAPC5, ANKRD11, ANKRD12, ANKRD28, ANKRD44, ANP32A, ANP32B, ANP32E, ANXA1, ANXA11, ANXA2, ANXA5, ANXA6, ANXA7, AP2B1, AP2M1, AP2S1, AP3S1, APBB1IP, APH1A, APOBEC3C, APOBEC3G, APOL6, APRT, ARF1, ARF4, ARF5, ARF6, ARGLU1, ARHGAP15, ARHGAP30, ARHGAP45, ARHGAP9, ARHGDIA, ARHGDIB, ARHGEF1, ARID1B, ARID4B, ARID5A, ARID5B, ARL3, ARL4C, ARL6IP1, ARL6IP4, ARL6IP5, ARLN, ARPC1B, ARPC2, ARPC3, ARPC4, ARPC5, ARPC5L, ARPP19, ARRB2, ARRDC3, ATF4, ATF6B, ATG12, ATM, ATP1A1, ATP1B3, ATP5F1A, ATP5F1B, ATP5F1C, ATP5F1D, ATP5F1E, ATP5IF1, ATP5MC1, ATP5MC2, ATP5MC3, ATP5ME, ATP5MF, ATP5MG, ATP5MJ, ATP5MK, ATP5PB, ATP5PD, ATP5PF, ATP5PO, ATP6AP2, ATP6V0B, ATP6V0E1, ATP6V1E1, ATP6V1F, ATP6V1G1, ATRAID, ATRX, ATXN1, AUP1, AURKAIP1, B2M, BANF1, BATF, BAX, BAZ1A, BBLN, BBX, BCAP31, BCAS2, BCAS4, BCL11B, BCLAF1, BIN1, BIN2, BIRC3, BLOC1S1, BLOC1S2, BPTF, BRD2, BRD4, BRK1, BSG, BST2, BTF3, BTG1, BTG2, BTG3, BTN3A2, BUB3, BUD31, BZW1, C11orf58, C12orf57, C12orf75, C19orf53, C1QBP, C6orf62, C9orf78, CACYBP, CALCOCO2, CALM1, CALM2, CALM3, CALR, CAMLG, CANX, CAP1, CAPG, CAPN2, CAPNS1, CAPZA1, CAPZA2, CAPZB, CARD16, CARHSP1, CASP1, CASP4, CASP8, CAST, CBLB, CBX3, CCDC107, CCDC12, CCDC167, CCDC69, CCDC85B, CCL3, CCL4, CCL5, CCND2, CCND3, CCNDBP1, CCNH, CCNI, CCNL1, CCSER2, CCT2, CCT3, CCT4, CCT5, CCT6A, CCT7, CCT8, CD164, CD2, CD247, CD27, CD2BP2, CD37, CD3D, CD3E, CD3G, CD44, CD47, CD48, CD52, CD53, CD6, CD63, CD69, CD7, CD74, CD81, CD82, CD84, CD8A, CD8B, CD96, CD99, CDC26, CDC37, CDC42, CDC42SE1, CDC42SE2, CDK2AP2, CDKN1B, CDV3, CEBPB, CEBPD, CELF1, CELF2, CEMIP2, CENPX, CFL1, CFLAR, CHCHD1, CHCHD10, CHCHD2, CHCHD5, CHLSN, CHMP2A, CHMP4A, CHMP5, CHST12, CHURC1, CIAO2B, CIB1, CIRBP, CISD2, CITED2, CKLF, CKS2, CLDND1, CLEC2B, CLEC2D, CLIC1, CLIC3, CLK1, CLNS1A, CLPP, CLTA, CLTB, CMC1, CMC2, CMPK1, CMTM3, CMTM6, CNBP, CNN2, CNOT6L, CNPY2, CNPY3, COA1, COMMD3, COMMD6, COMMD7, COMMD8, COPE, COPS6, COPS9, COPZ1, CORO1A, CORO1B, COTL1, COX14, COX17, COX20, COX4I1, COX5A, COX5B, COX6A1, COX6B1, COX6C, COX7A2, COX7A2L, COX7B, COX7C, COX8A, COXFA4, CPNE1, CREM, CRIP1, CRTAM, CRYBG1, CSDE1, CSK, CSNK1A1, CSNK2B, CST7, CSTB, CTLA4, CTNNB1, CTSA, CTSC, CTSD, CTSS, CTSW, CUTA, CWC15, CXCL13, CXCR3, CXCR4, CXCR6, CYB5B, CYBA, CYBC1, CYC1, CYCS, CYFIP2, CYLD, CYRIB, CYTIP, DAD1, DAPK2, DAZAP2, DBI, DBNL, DCK, DCTN2, DCTN3, DCXR, DDIT4, DDOST, DDT, DDX17, DDX18, DDX24, DDX39A, DDX3X, DDX46, DDX5, DDX6, DECR1, DEF6, DEK, DENND2D, DERL1, DGKZ, DGUOK, DHRS7, DHX36, DIAPH1, DNAJA1, DNAJB1, DNAJB6, DNAJC1, DNAJC15, DNAJC7, DNAJC8, DNPH1, DOCK8, DOK2, DPP7, DPY30, DR1, DRAP1, DSTN, DUSP1, DUSP2, DUSP4, DUT, DYNC1H1, DYNC1I2, DYNLL1, DYNLRB1, DYNLT1, EAPP, EBP, ECH1, ECHS1, EDF1, EEF1A1, EEF1B2, EEF1D, EEF2, EFHD2, EID1, EIF1, EIF1AX, EIF1AY, EIF1B, EIF2AK2, EIF2S2, EIF2S3, EIF3A, EIF3D, EIF3E, EIF3F, EIF3G, EIF3H, EIF3I, EIF3J, EIF3K, EIF3L, EIF3M, EIF4A1, EIF4A2, EIF4B, EIF4E, EIF4G2, EIF4H, EIF5, EIF5A, EIF5B, EIF6, ELAVL1, ELF1, ELOB, ELOC, ELOF1, ELOVL5, EMB, EMC10, EMC4, EMC7, EML4, EMP3, ENO1, ENSA, ENTPD1, ENY2, EPC1, EPSTI1, ERGIC3, ERH, ERP29, ERP44, ESD, ETFB, ETS1, EVI2A, EVI2B, EVL, EWSR1, EZR, FAAP20, FABP5, FAM107B, FAM133B, FAM174C, FAM177A1, FAM3C, FAM50A, FAM89B, FASLG, FAU, FBL, FBXW5, FDFT1, FDPS, FDX1, FERMT3, FGFR1OP2, FIBP, FIS1, FKBP11, FKBP1A, FKBP2, FKBP3, FKBP5, FKBP8, FLNA, FMNL1, FNBP1, FOS, FOSB, FOXP1, FRG1, FTH1, FTL, FUBP1, FUS, FXYD5, FYB1, FYN, G3BP1, G3BP2, GABARAPL1, GABARAPL2, GADD45GIP1, GALM, GALNT1, GAPDH, GBP1, GBP2, GBP5, GCC2, GDI2, GET3, GFUS, GGA1, GGNBP2, GHITM, GIMAP2, GIMAP4, GIMAP7, GLIPR1, GLIPR2, GLRX, GLUL, GMFG, GNAI2, GNAI3, GNAS, GNB1, GNB2, GNG2, GNG5, GNLY, GOLGA7, GPBP1, GPR171, GPR174, GPR183, GPR65, GPSM3, GPX4, GRAP2, GRB2, GRK2, GSDMD, GSPT1, GSTK1, GSTO1, GSTP1, GTF2A2, GTF2H5, GTF3A, GTF3C6, GUK1, GYG1, GYPC, GZMA, GZMB, GZMH, GZMK, GZMM, H1-10, H2AZ1, H2AZ2, H3-3A, H3-3B, H4C3, HADHA, HAVCR2, HAX1, HCLS1, HCST, HERPUD1, HIGD2A, HIKESHI, HINT1, HINT2, HLA-A, HLA-B, HLA-C, HLA-DMA, HLA-DPA1, HLA-DPB1, HLA-DQA1, HLA-DQB1, HLA-DRA, HLA-DRB1, HLA-DRB5, HLA-E, HLA-F, HM13, HMGA1, HMGB1, HMGB2, HMGN1, HMGN2, HMGN3, HMOX2, HNRNPA0, HNRNPA1, HNRNPA2B1, HNRNPA3, HNRNPAB, HNRNPC, HNRNPD, HNRNPDL, HNRNPF, HNRNPH1, HNRNPH3, HNRNPK, HNRNPL, HNRNPM, HNRNPR, HNRNPU, HNRNPUL1, HOPX, HP1BP3, HPRT1, HSBP1, HSD17B10, HSP90AA1, HSP90AB1, HSP90B1, HSPA1A, HSPA1B, HSPA5, HSPA8, HSPA9, HSPB1, HSPD1, HSPE1, HSPH1, IAH1, ICAM3, ICOS, ID2, IDH2, IDH3G, IDI1, IDS, IER2, IER3IP1, IER5, IFI16, IFI27L2, IFI35, IFI6, IFITM1, IFITM2, IFNG, IFT25, IGBP1, IK, IKZF1, IKZF3, IL10RA, IL16, IL2RB, IL2RG, IL32, IL7R, ILF2, ILF3, IMP3, INTS6, IQGAP1, IRF1, IRF2, IRF3, IRF7, ISCU, ISG15, ISG20, ITGA1, ITGAE, ITGAL, ITGB1, ITGB1BP1, ITGB2, ITGB7, ITM2A, ITM2B, ITM2C, IVNS1ABP, JAK1, JAML, JCHAIN, JPT1, JTB, JUN, JUNB, JUND, KANSL1, KDELR2, KGD4, KHDRBS1, KIF5B, KLF13, KLF6, KLRB1, KLRC2, KLRD1, KMT2A, KMT2E, KPNB1, KRAS, KRR1, KRT10, KRTCAP2, KTN1, LAG3, LAMP1, LAMTOR1, LAMTOR2, LAMTOR4, LAMTOR5, LAP3, LAPTM4A, LAPTM5, LARP7, LASP1, LAT, LBH, LBR, LCK, LCP1, LCP2, LDHA, LDHB, LDLRAD4, LEPROTL1, LGALS1, LGALS3, LIMD2, LIMS1, LITAF, LMAN2, LPIN1, LPIN2, LPXN, LRP10, LRPAP1, LRRFIP1, LSM1, LSM10, LSM14A, LSM2, LSM3, LSM4, LSM5, LSM6, LSM7, LSM8, LSP1, LTAP1, LTB, LUC7L3, LY6E, LYAR, LYST, M6PR, MACF1, MACROH2A1, MAD2L2, MAF1, MAGOH, MANF, MAP1LC3B, MAP2K2, MAP4K1, MAPK1, MAPK1IP1L, MAPRE1, MARK3, MAT2A, MAT2B, MAZ, MBNL1, MBP, MCL1, MCRIP1, MCTS1, MDH1, MDH2, MDM4, MEA1, MEAF6, MED10, MED28, MED4, METAP2, METTL23, METTL26, METTL9, MGAT1, MGAT4A, MGST3, MICOS10, MICOS13, MIEN1, MIF, MLF2, MMADHC, MOB1A, MORF4L1, MPC2, MPG, MPHOSPH8, MPLKIP, MRFAP1, MRPL18, MRPL20, MRPL23, MRPL33, MRPL34, MRPL41, MRPL47, MRPL51, MRPL52, MRPL54, MRPL55, MRPL57, MRPS12, MRPS18C, MRPS21, MRPS34, MRPS6, MSN, MT-ATP6, MT-CO1, MT-CO2, MT-CO3, MT-CYB, MT-ND1, MT-ND2, MT-ND3, MT-ND4, MT-ND4L, MT-ND5, MT-ND6, MT1E, MT1F, MT1X, MT2A, MTCH1, MTDH, MTHFD2, MTLN, MTPN, MX1, MXD4, MYADM, MYCBP2, MYDGF, MYH9, MYL12A, MYL12B, MYL6, MYO1F, MYO1G, MZT2A, MZT2B, N4BP2L2, NAA10, NAA38, NACA, NAMPT, NAP1L1, NAP1L4, NASP, NBDY, NCOR1, NDFIP1, NDFIP2, NDUFA1, NDUFA11, NDUFA12, NDUFA13, NDUFA2, NDUFA3, NDUFA5, NDUFA6, NDUFAB1, NDUFAF3, NDUFAF8, NDUFB1, NDUFB10, NDUFB11, NDUFB2, NDUFB3, NDUFB4, NDUFB5, NDUFB6, NDUFB7, NDUFB8, NDUFB9, NDUFC1, NDUFC2, NDUFS3, NDUFS5, NDUFS6, NDUFS7, NDUFS8, NDUFV2, NEDD8, NEMF, NENF, NFKBIA, NHERF1, NHP2, NIBAN1, NICOL1, NKG7, NKTR, NOL7, NONO, NOP10, NOP53, NOP56, NOP58, NOSIP, NPM1, NR3C1, NR4A2, NRBP1, NSA2, NSD3, NUCB1, NUCB2, NUCKS1, NUCLEOLIN, NUDC, NUDT1, NUDT21, NUDT5, OAZ1, OCIAD1, OCIAD2, ODC1, ODF2L, OFD1, OGA, OGT, OPTN, ORMDL1, ORMDL2, OST4, OSTC, OSTF1, OTUB1, OXNAD1, P4HB, PA2G4, PABPC1, PABPN1, PAFAH1B1, PAG1, PAIP2, PAK2, PAPOLA, PARK7, PARP1, PARP8, PARVG, PAXX, PBXIP1, PCBP1, PCBP2, PCM1, PCMT1, PCNA, PCNP, PCSK7, PDAP1, PDCD1, PDCD10, PDCD4, PDCD5, PDCD6, PDE4D, PDIA3, PDIA6, PDLIM2, PEBP1, PET100, PFDN2, PFDN5, PFN1, PGAM1, PGK1, PGLS, PHB1, PHB2, PHF20, PHGR1, PHIP, PHLDA1, PHPT1, PHYKPL, PIK3IP1, PIK3R1, PIM1, PIM3, PIN1, PIN4, PIP4K2A, PKM, PLAAT3, PLAAT4, PLEKHF1, PLEKHJ1, PLP2, PLSCR1, PMAIP1, PMF1, PNISR, PNKD, PNN, PNRC1, PNRC2, POLE4, POLR1D, POLR1H, POLR2E, POLR2F, POLR2G, POLR2I, POLR2J, POLR2J3, POLR2K, POLR2L, POLR3GL, POMP, PPA1, PPCS, PPDPF, PPHLN1, PPIA, PPIB, PPIG, PPM1G, PPM1K, PPP1CA, PPP1CB, PPP1CC, PPP1R12A, PPP1R14B, PPP1R15A, PPP1R18, PPP1R2, PPP1R7, PPP2CA, PPP2R1A, PPP2R5C, PPP4C, PRDM1, PRDX1, PRDX2, PRDX3, PRDX5, PRDX6, PRELID1, PREX1, PRF1, PRKAR1A, PRKCH, PRMT2, PRMT9, PRP4K, PRPF38A, PRPF38B, PRPF40A, PRR13, PRRC2C, PSAP, PSENEN, PSIP1, PSMA1, PSMA2, PSMA3, PSMA4, PSMA5, PSMA7, PSMB1, PSMB10, PSMB2, PSMB3, PSMB4, PSMB6, PSMB7, PSMB8, PSMB9, PSMC1, PSMC3, PSMC4, PSMC5, PSMC6, PSMD13, PSMD14, PSMD4, PSMD7, PSMD8, PSME1, PSME2, PSMG2, PSTPIP1, PTBP1, PTGER4, PTGES3, PTMA, PTMS, PTP4A2, PTPN22, PTPN4, PTPN6, PTPN7, PTPRA, PTPRC, PTTG1, PUF60, PYCARD, PYHIN1, PYURF, RAB11A, RAB11B, RAB14, RAB27A, RAB2A, RAB5C, RAB5IF, RAB7A, RAB8A, RABAC1, RAC1, RAC2, RACK1, RAD21, RAD23A, RALY, RAN, RANBP1, RAP1A, RAP1B, RASAL3, RASGRP1, RASSF5, RBBP4, RBBP6, RBBP7, RBCK1, RBIS, RBL2, RBM17, RBM23, RBM25, RBM3, RBM39, RBM8A, RBMS1, RBMX, RBPJ, RBX1, RCN2, RCSD1, REEP5, REL, RER1, RESF1, REX1BD, RGCC, RGL4, RGS1, RGS10, RGS2, RHEB, RHOA, RHOB, RHOC, RHOF, RHOG, RHOH, RICTOR, RNASEH2B, RNASEH2C, RNASET2, RNF149, RNF166, RNF167, RNF181, RNF187, RNF19A, RNF213, RNF7, RNH1, RNPS1, ROCK1, ROMO1, RORA, RPA2, RPA3, RPL10, RPL10A, RPL11, RPL12, RPL13, RPL13A, RPL14, RPL15, RPL17, RPL18, RPL18A, RPL19, RPL21, RPL22, RPL22L1, RPL23, RPL23A, RPL24, RPL26, RPL27, RPL27A, RPL28, RPL29, RPL3, RPL30, RPL31, RPL32, RPL34, RPL35, RPL35A, RPL36, RPL36A, RPL36AL, RPL37, RPL37A, RPL38, RPL39, RPL4, RPL41, RPL5, RPL6, RPL7, RPL7A, RPL8, RPL9, RPLP0, RPLP1, RPLP2, RPN2, RPS10, RPS11, RPS12, RPS13, RPS14, RPS15, RPS15A, RPS16, RPS17, RPS18, RPS19, RPS19BP1, RPS2, RPS20, RPS21, RPS23, RPS24, RPS25, RPS26, RPS27, RPS27A, RPS27L, RPS28, RPS29, RPS3, RPS3A, RPS4X, RPS4Y1, RPS5, RPS6, RPS6KA3, RPS7, RPS8, RPS9, RPSA, RSBN1L, RSF1, RSL1D1, RSL24D1, RSRC2, RSRP1, RTF1, RTF2, RTN4, RTRAF, RUNX3, RWDD1, S100A10, S100A11, S100A4, S100A6, S1PR4, SAMD9, SAMD9L, SAMSN1, SAP18, SARAF, SASH3, SAT1, SCAF11, SCAMP2, SCAND1, SCML4, SCP2, SDCBP, SDF2L1, SDHC, SDHD, SEC11A, SEC11C, SEC61B, SEC61G, SEC62, SELENOF, SELENOH, SELENOK, SELENOS, SELENOT, SELENOW, SELPLG, SEM1, SEMA4D, SEPTIN1, SEPTIN2, SEPTIN6, SEPTIN7, SEPTIN9, SERBP1, SERF2, SERP1, SERPINB1, SERPINB9, SERTAD1, SET, SF1, SF3B1, SF3B2, SF3B5, SF3B6, SFPQ, SFT2D1, SH2D1A, SH2D2A, SH3BGRL, SH3BGRL3, SH3BP1, SH3GLB1, SH3KBP1, SHFL, SHISA5, SHKBP1, SIAH2, SIGIRR, SIRPG, SIRT7, SIT1, SIVA1, SKA2, SKAP1, SKP1, SLA, SLA2, SLBP, SLC25A3, SLC25A5, SLC25A6, SLC2A3, SLC38A1, SLC3A2, SLC75A1, SLFN5, SLIRP, SLTM, SMAP2, SMARCA2, SMC3, SMC4, SMCHD1, SMDT1, SMIM26, SMIM7, SNF8, SNRNP40, SNRNP70, SNRPB, SNRPB2, SNRPC, SNRPD1, SNRPD2, SNRPD3, SNRPE, SNRPF, SNRPG, SNRPN, SNU13, SNW1, SNX17, SNX3, SNX5, SNX6, SOCS1, SOD1, SON, SP100, SP110, SP140, SPAG7, SPCS1, SPCS2, SPCS3, SPN, SPOCK2, SPRY1, SQSTM1, SRGAP3, SRGN, SRI, SRP14, SRP19, SRP9, SRRM1, SRRM2, SRSF1, SRSF10, SRSF11, SRSF2, SRSF3, SRSF4, SRSF5, SRSF7, SRSF8, SRSF9, SS18L2, SSB, SSBP1, SSBP4, SSNA1, SSR1, SSR2, SSR3, SSR4, SSU72, ST13, STAT1, STAT3, STING1, STIP1, STK17A, STK17B, STK4, STMN1, STMP1, STOM, STOML2, STRAP, STUB1, SUB1, SUMO1, SUMO2, SUMO3, SUN2, SUPT3H, SUPT4H1, SURF4, SUSD3, SVIP, SYF2, SYNE2, SYNGR2, SYNRG, SYTL3, TADA3, TAF1D, TAF7, TAGAP, TAGLN2, TALDO1, TANK, TAOK3, TAP1, TAPBP, TAX1BP1, TBC1D10C, TBCA, TBCB, TBCD, TBL1XR1, TCEA1, TCF25, TCP1, TECR, TERF2IP, TEX264, TFF3, TGFB1, TGOLN2, THEMIS, THOC7, THRAP3, THYN1, TIAL1, TIGIT, TIMM13, TIMM8B, TKT, TLE5, TLN1, TMA7, TMBIM4, TMBIM6, TMC6, TMCO1, TMED10, TMED2, TMED9, TMEM123, TMEM147, TMEM14A, TMEM14B, TMEM14C, TMEM160, TMEM165, TMEM167A, TMEM179B, TMEM219, TMEM230, TMEM243, TMEM248, TMEM256, TMEM258, TMEM50A, TMEM59, TMEM9B, TMIGD2, TMPO, TMSB10, TMSB4X, TMX1, TMX4, TNFAIP3, TNFAIP8, TNFRSF14, TNFRSF18, TNFRSF1B, TNFRSF9, TNFSF10, TNIP3, TNRC6B, TOMM20, TOMM22, TOMM7, TOP1, TOX, TOX4, TPI1, TPM3, TPM4, TPR, TPT1, TRA2A, TRA2B, TRABD, TRAF3IP3, TRAM1, TRAPPC1, TRAPPC2L, TRAPPC4, TRAT1, TRIM22, TRIM56, TRIR, TRMT112, TSC22D3, TSC22D4, TSEN54, TSLIG1, TSPAN14, TSPO, TSTD1, TTC14, TTC3, TTC39C, TUBA1A, TUBA1B, TUBA4A, TUBB, TUBB4B, TUFM, TWF2, TXN, TXN2, TXNDC17, TXNIP, TXNL1, TXNL4A, TYMP, U2SURP, UBA52, UBALD2, UBB, UBC, UBE2A, UBE2B, UBE2D2, UBE2D3, UBE2I, UBE2L3, UBE2L6, UBE2N, UBE2S, UBE2V2, UBL5, UBXN1, UBXN4, UCP2, UFC1, UFD1, UFM1, UGP2, UPF2, UQCC2, UQCR10, UQCR11, UQCRB, UQCRC2, UQCRFS1, UQCRH, UQCRQ, USP15, USP16, UXT, VAMP2, VAMP5, VAMP8, VAPA, VASP, VBP1, VCAM1, VCP, VDAC1, VDAC2, VDAC3, VIM, VKORC1, VMP1, VOPP1, VPS13C, VPS26A, VPS28, VPS29, WAC, WAS, WASF2, WDR1, WDR33, WDR83OS, WIPF1, WNK1, WSB1, WTAP, XBP1, XRCC5, XRCC6, XRN2, YBX1, YIPF4, YPEL3, YPEL5, YWHAB, YWHAE, YWHAH, YWHAQ, YWHAZ, YY1, ZAP70, ZBTB20, ZC3H15, ZC3HAV1, ZCRB1, ZEB2, ZFAND6, ZFP36, ZFP36L1, ZFP36L2, ZMAT2, ZNF207, ZNF292, ZNF428, ZNF683, ZNF706, ZNF791, ZNHIT1, ZNRF1, ZRANB2, ZYX
